Paper: PMC9744737
Gene lists read by software from the paper's tables and supplementary files (Rummagene). Names were converted to human gene symbols, whatever the organism studied; row order is not kept.

Column: 41467_2022_35357_MOESM18_ESM.xlsx-Sheet1-Unnamed_1
Caption: b Example of adjusting measured CSF concentrations of a single protein (growth differentiation factor **15**)  Supplementary Data 15
Genes (74): GFRA1, GSTP1, ITGB5, MAPK3, DBNL, EFEMP1, MED1, FAS, CD59, SERPINE1, CHRDL1, BID, DCN, RET, LILRB2, FCGR3B, LTBP4, NOTCH1, EDA2R, LSAMP, CD163, JAM2, IL27RA, NRXN1, FSTL3, LHB, NPPB, DCTPP1, TFPI, CNTFR, RGMB, CFC1, LAMC1, TPT1, SOD3, FGB, BCAN, TAGLN2, PGF, ROBO2, CCL18, SLPI, BMP7, MRC1, HJV, SPINT2, BOC, RTN4R, LUM, DKK1, NOG, CDON, MSTN, KIT, REG4, IGF1, YWHAQ, IL10RA, GDF15, PAFAH1B2, VEGFA, NTN1, PTN, NOTCH3, SOST, UNC5D, FSHB, ANGPT1, SELP, DKK4, BGN, CA3, PTPN11, EGFR

Column: 41467_2022_35357_MOESM10_ESM.xlsx-MS-DSS_Baseline-Unnamed_2
Caption: Supplementary Data **7**  Supplementary Data 7
Genes (41): FLT4, VEGFA, NOG, TNFRSF19, TLR2, CASP2, MAPK11, PAFAH1B2, KDR, SFN, CDC37, ESAM, AIF1, CTSV, TNC, CA13, MAP2K2, GPT, ACE2, NCK1, FCN3, TNFRSF1B, PROC, MB, TNFSF8, EFNB1, SCARF1, CXCL1, F10, GPC3, MIF, PRTN3, IL36A, MAPKAPK3, F3, GRB2, MED1, PDGFRA, CASP10, DPT, CFI

Column: 41467_2022_35357_MOESM10_ESM.xlsx-MS-DSS_Baseline-Unnamed_5
Caption: Supplementary Data **7**  Supplementary Data 7
Genes (42): EPHB2, IDE, MAP2K2, PDE9A, CRTAM, LRIG3, KDR, BGN, PAFAH1B2, TNFRSF19, BCL6, UBE2N, CHST15, SERPINA3, PA2G4, ACY1, TPI1, PSMA2, OCIAD1, LMAN2, PRKCD, CA3, GHR, PPY, EPHB6, EFNB1, STC1, PAK6, SERPIND1, TYRO3, MATK, TNFRSF1B, MIF, RGMA, P4HB, SMOC1, CXCL1, CD163, IRF1, PCSK9, CTSV, BSG

Column: 41467_2022_35357_MOESM10_ESM.xlsx-MS-DSS_Followup-Unnamed_2
Caption: Supplementary Data **7**  Supplementary Data 7
Genes (17): TNFRSF1B, EPHB6, DCTPP1, KDR, EPHB4, GPT, NOG, CA2, IFNL2, HSP90AB1, CAST, A2M, TNFRSF1A, CDH5, EFNB1, PAFAH1B2, STAT1

Column: 41467_2022_35357_MOESM10_ESM.xlsx-MS-DSS_Followup-Unnamed_5
Caption: Supplementary Data **7**  Supplementary Data 7
Genes (18): SCARF1, GSN, MAPT, COLEC12, DBNL, BSG, SERPINA3, UNC5D, CD163, CDNF, EPHB6, TNFRSF1B, NCR2, KDR, EPHB2, RSPO3, CD93, HJV

Column: 41467_2022_35357_MOESM10_ESM.xlsx-BVD_severity-Unnamed_2
Caption: Supplementary Data **7**  Supplementary Data 7
Genes (17): PDE9A, SOD1, NPPB, CRLF2, GPT, ATP5F1B, KLK11, C3, APOM, PDGFRA, LTBR, IFNG, EPHB2, GSTP1, IL36A, AGRP, SERPINE2

Column: 41467_2022_35357_MOESM10_ESM.xlsx-BVD_severity-Unnamed_5
Caption: Supplementary Data **7**  Supplementary Data 7
Genes (20): SLC25A18, MRC1, GRN, S100A12, EFNB1, DCTN2, PSMA6, TYK2, CST7, BMPR1A, ARSB, NEGR1, IL36A, SST, ATP5F1B, NRCAM, LILRB2, EPHB6, FSTL3, ETHE1

Column: 41467_2022_35357_MOESM10_ESM.xlsx-BVD_severity-Unnamed_6
Caption: Supplementary Data **7**  Supplementary Data 7
Genes (11): S100A12, ETHE1, LILRB2, GRN, TYK2, NEGR1, FSTL3, IL36A, ARSB, BMPR1A, EFNB1

Column: 41467_2022_35357_MOESM16_ESM.xlsx-SOMAscan_annotation-EntrezGeneSymbol; 41467_2022_35357_MOESM9_ESM.xlsx-Correlation_with_outcomes-Unnamed_1
Caption: analysis36, and g:Profiler analysis37. The raw data and code are available as Supplementary Data **13**  Supplementary Data 13
Genes (1219): TFPI, GFRA3, FAS, TSLP, DLL1, MMP12, IL22RA2, BCAR3, SEMA6B, SLAMF6, TYMS, NRG4, CXCL13, KLK7, IL36A, MATN3, FGF7, IGFBP5, MAP2K3, HHLA2, DPT, IL2RG, H2AC25, IL5RA, ECE1, HSP90AB1, LMAN2, TPSB2, BIRC7, CCL5, C2, ENPP7, KLK3, RETN, CCL8, DCN, FOLH1, DCTPP1, PLA2G7, MEPE, TNFSF8, PDGFC, CAPG, CA2, IL18R1, CST6, SEMA3E, CTSS, DDC, CXCL12, PRKCI, IL20RA, DSC3, FGF18, C3, MMP2, PRL, AKT2, FCGR2A, FGG, GRP, RAN, DKKL1, RPS27A, FGF12, ING1, MMP13, EIF4H, VEGFA, CCDC80, LTBP4, COL23A1, STIP1, LGALS2, CA3, CCL22, LTA4H, CST2, GCG, PLAU, NUDCD3, CD200R1, FLT3, NTRK1, LTA, CRYZL1, REN, CAMKK1, NRXN1, MB, IFNAR1, TPM4, IRF1, PLXNC1, MAPKAPK5, PIANP, SPARC, F5, OPCML, CDH2, SGTA, GCKR, TFF2, CCL16, TNFRSF12A, CLEC1B, CST7, RAD51, UBE2I, BPI, H2AZ1, PDGFRA, CDH12, DUSP3, NAPA, PRSS2, HK2, KPNB1, CTSF, MUC1, SPP1, EDA, PFDN5, IL36R, SERPINC1, YWHAQ, IL3, TNFRSF19, RPSA, THBS2, RXFP1, IL1B, SUMO3, RNF43, TLR2, RASA1, PIAS4, HJV, ADAMTS15, TP53, GDF5, ANP32B, CD33, BSG, TNFSF18, INSR, CTSC, FABP5, TKT, FLRT2, ADCYAP1, EDAR, KLK14, RET, PRKCQ, FCAR, DCTN2, CD48, IFNA10, SERPINA4, CCL14, IL9, MSTN, CD40LG, MAP2K1, RSPO4, CD27, TPM2, A2M, MCL1, CRK, ATP5F1B, PDE5A, LYN, TBK1, CFD, PRKCA, EHMT2, CHL1, SHC1, LGALS8, FCRL3, AURKA, CHST2, FGF20, SIGLEC6, HGFAC, ADIPOQ, MPO, PRDX1, JAG2, FGF23, IL4R, SPON1, JAK2, MMEL1, PDE2A, TPT1, ULBP3, DDR2, ADAMTS4, EGF, IL25, IL1RAPL2, CCL1, GZMH, RAC3, STAB2, EPS15L1, ITIH4, DNAJB1, FGFR2, EPB41, CRIPTO, CNTN1, TNFSF11, SEMA5A, TNFRSF13C, FUT5, CCL3, CAT, ANGPTL4, HNRNPK, PDXK, PRKCZ, PPA1, MAPK13, BCL2L2, EPO, ERBB3, ADAM12, NOTCH3, FRZB, C1R, NPPB, UNC5D, VSIR, ULBP2, FABP1, JUN, INS, ANK2, CAMK1D, PROC, AKR1A1, F9, CHEK2, NAAA, MAP2K4, S100A6, IL17RC, NRP1, GDI2, CCL23, ARTN, MAPK12, TGFB1, NRXN3, NAMPT, CTSB, IL20, BCAN, BCL6, CAMK2A, PEBP1, PF4, ROBO3, PTPN11, EFNB2, ERAP1, TNFRSF17, H3C1, LBP, IGFBP1, CXCL16, CA1, BIRC5, SERPINF2, REG1A, KREMEN2, PRSS3, BCL2A1, TGFBR2, CD163, ANXA2, APOD, IL10RA, PRLR, IDUA, IL6, SERPINA6, CCL4L1, BTC, EFNA4, CCL28, IL5, EGFR, APP, CXCL8, TIMP2, SIGLEC7, RSPO2, HDAC8, TNNI2, AHSG, NAGK, ELANE, CKB, STC1, SPHK2, CYP3A4, CXCL1, ZNRF3, CXCL11, PDGFRB, CCL17, UCHL1, WIF1, IL3RA, IFNA7, CXCL5, SERPINA7, MMP9, IL12RB1, CCL20, TNFRSF1B, PEX5, BMX, CA10, IDE, ACAN, PGLYRP1, WNT7A, AIF1, PTK6, ESR1, CD209, FLT3LG, SPTAN1, PLAT, PPIF, CD80, CCN6, LGALS3, CD109, GFRA2, P4HB, CADM1, INHBA, KLRF1, DYNLL1, GZMA, TNFRSF9, ECM1, TGFBR3, PIM1, MAPKAPK3, ICOS, TNFSF15, FGF8, APCS, KIR3DS1, NPPA, FGF17, IL6R, MATN2, TF, FETUB, C7, NSFL1C, CHST15, FCN3, VWF, CD63, EPHA1, TLR4, MSLN, FCGR3B, APOL1, LGMN, GH1, CD207, HPGD, PDIA3, TGM3, EPOR, USP25, AMIGO2, FGR, FAM3B, RSPO3, LEP, SPHK1, LGALS4, TNFSF4, ACY1, PTPN2, UBC, KIRREL3, SLITRK1, ADAMTS5, CXCL6, NRCAM, GOT1, CLEC7A, TEC, CD86, FUT3, VCAM1, HS6ST1, OLR1, EIF5A, CFC1, GSTP1, FTCD, PPY, CTF1, RELT, F2, UBB, PAPPA, HAVCR2, GFRA1, CA9, CSF1, GSTA3, THBS4, APOE, JAG1, GPC3, GP1BA, CNTF, KYNU, LYPD3, MSR1, PLG, IL17D, CYCS, IL11, FYN, CA7, TYK2, CCL13, SH2D1A, C9, DNAJC19, ENG, HSD17B1, ADSL, IGFBP2, LYVE1, SPOCK1, DSG1, CASP2, YES1, ADM, CNDP1, PGK1, GP6, SOD3, EEF1B2, LRP8, APOM, SERPIND1, POSTN, LILRB2, FGF19, CCL21, SNRPF, GDNF, SFTPD, ULBP1, NME2, HRG, MICB, UBE2N, AFM, SEMA3A, ESM1, WFIKKN2, CCL19, F10, LGALS9, CD36, CFI, AMH, MMP14, KLK4, TNFRSF14, TNFRSF6B, COL8A1, CHKB, HMGCR, ENTPD1, CFHR5, ISLR2, IL17A, PLXNB2, CD47, TK1, PPIE, PTPN1, L1CAM, SELL, RPS6KA3, PDGFB, STX1A, SLC25A18, KLK6, HIBADH, ARSA, PSMA1, IFNGR2, LCK, HSPD1, PIGR, IFNL1, RPS6KA5, COTL1, RNASEH1, BMP6, CD70, ICAM5, TNFRSF10B, SHBG, HNRNPAB, NXPH1, EPHA5, REG4, CD300C, NOTCH2, FER, SMAD2, STAT1, CCNB1, HAPLN1, PTHLH, ANXA5, IL36B, CD59, H2BC21, VTN, CDH5, CRTAM, CST1, PSMD7, C6, CDH6, CXCL9, TOP1, FSTL3, IL13, PRSS1, WNK3, MDM2, EFNA3, CCL2, F3, FGFR1, ANXA6, PLA2G5, RPS7, CST3, CXCL10, IL22, NID2, CCL27, IL16, NCR1, SLAMF7, DBNL, CLC, PTN, CA13, AKR7A2, SIGLEC1, PAK5, IL2RA, PPIB, CHIT1, CST5, PON1, FGF1, LIN7B, HSPB1, CDH3, SERPINA3, RBP4, HMGN1, SPARCL1, TPI1, KLK8, COLEC11, ANGPT1, PLCG1, EFNB1, NCAM1, SMPDL3A, CHEK1, SECTM1, FAM107B, LRRTM3, TNFRSF21, IBSP, OAS1, PRKCD, SIRT2, LDLR, AZU1, KIF23, IL15RA, AK1, CSRP3, NLGN4X, NOTCH1, CST4, TNFRSF11B, PDE7A, MDH1, PDE1A, TPO, GRAP2, JAM3, MAPT, IL18BP, ICAM2, CHGA, EIF4A3, IFNB1, KIT, SOST, RB1, NBL1, SNX4, IDS, CASP10, ACP1, CSF3R, STK16, SERPINA1, RAC1, SLITRK5, COLEC12, CD83, VAV1, NTRK2, TACSTD2, AFP, BRF1, SORCS2, SERPINF1, SCT, MBD4, CD5L, PAK6, KRAS, GRK2, S100A9, IL37, CASP3, VIP, CCL15, LPO, FGF10, GDF2, EDA2R, PLA2G2A, CTSA, LRIG3, CCL7, DPP7, NTRK3, CCN4, FLT4, NR1D1, FGF6, SERPINA5, HDGFL2, SELP, EIF4EBP2, DAPK2, SYNCRIP, TNFSF9, HGF, PDE3A, PLA2G1B, IL1RAP, ISG15, LDHB, GZMB, FGF2, CNTFR, BTK, SOD2, PDK1, PRKCG, PROK1, IFNG, PGD, MMP10, S100A7, IGFBP6, EFEMP1, CD84, ACE2, EPHA2, IL1A, ADAMTS13, NTF3, BCL2L1, CDON, CDC37, ARG1, PLK1, IL4, NID1, SERPINE2, FCER2, PGAM1, HBEGF, SCGB2A1, PSME1, ADGRE2, BMPR1A, IL17RB, MIA, BIRC3, KNG1, EPHA10, PDXP, HAT1, TGFB3, ASAH2, ASGR1, APOA1, SPINT1, CFL1, MET, CKAP2, THPO, SLPI, THBS1, NRG1, MST1R, TNFRSF11A, NCR3, IL19, ADAM9, TNFRSF10D, PAK3, PCSK7, FGF4, HINT1, IL17RA, ICAM3, CTSZ, AMN, BCAM, PSMA6, GRB2, YWHAE, CD93, SIGLEC14, BID, EFNA2, PKM, FGFR4, KLK5, LRPAP1, TNFRSF4, PROS1, CRLF2, VTA1, MED1, STUB1, ANGPTL3, CA4, DYRK3, EIF5, HSPA8, PSPN, EPHB2, LIFR, IL7, FGF5, NR3C1, ROBO2, PECAM1, MAPK11, IMPDH1, HTRA2, CHST6, GNLY, CD4, BOC, LRRK2, IGFBP7, AGT, IGFBP4, CFH, CKM, FCGR2B, RPS3, HEMK2, TIE1, CDC42BPB, IL1R1, EIF4G2, CA6, ZAP70, DKK4, IL7R, AGER, MAPK9, RGMB, CSF1R, CPNE1, GRN, PTPN6, XRCC6, FCGR1A, SEZ6L2, MBL2, MRC1, CD55, DDR1, NMT1, UFM1, PPID, CDKN1B, TNC, ABL2, MAPK8, BMP1, MATK, TBP, FGFR3, CD200, KAT6A, IL33R, CBX5, SET, DIABLO, COMMD7, BMPR2, CMPK1, CLU, TNFRSF8, TNFRSF1A, IL1R2, OMD, GPT, TYRO3, VEGFD, SIRPA, PRTN3, MAPK3, KLK13, CFP, CEBPB, IMPDH2, CTSG, CD38, HPX, KPNA2, SIGLEC9, TFF1, NCK1, DSCAM, IL10, TIMP1, SCARB2, DHH, PDE9A, ANGPT2, LCN2, KRT18, METAP1, YWHAZ, GPC2, C5, PLA2G10, IL17B, FAM3D, STAT6, IL23R, MMP8, ALCAM, CPE, IL2, FCN2, EFNB3, ACP5, CTSE, ICOSLG, MAPK1, PRKCB, C1QBP, DKK3, WFIKKN1, SFRP1, SMOC1, BAD, PTGS2, AIMP1, FN1, IGFBP3, CLEC11A, MDK, LCMT1, CSK, PCNA, B2M, SPINT2, LTBR, ICAM1, CD22, CRP, PPIA, TNFRSF18, IL34, GAPDH, TMPRSS15, IL17F, SSRP1, S100A12, PARK7, KLK12, CAMK2D, RPS3A, TNFRSF10A, HIPK3, PRSS27, ESD, PI3, KLKB1, IL10RB, TNNI3, ARPP19, CTLA4, RGMA, CSNK2A1, SKP1, CRISP3, SPOCK2, RBM39, KLK11, IL24, GHRL, CCL26, CNTN2, NACA, LGALS3BP, MMP16, MMP3, EREG, IL13RA1, LTF, RARRES2, BGN, VEGFC, MAPK14, PDE4D, PLAUR, MSN, PYY, GHR, CSF2, LAG3, FCN1, SRC, GREM1, HSPA1A, TNFSF13B, MIF, CNTN5, CNDP2, NCR2, FLRT3, APOB, CHI3L1, UBE2G2, CCL25, TEK, IGF1, BGLAP, ENTPD5, ERBB4, SHH, YWHAB, EPHA3, HP, MMP1, IL6ST, CCN2, TG, GPI, PDGFA, FLRT1, DLL4, PRSS22, H1-2, FAM107A, CAST, TPSG1, GPC5, XCL1, NGF, GPD1, TPM1, ALDOA, LRRTM1, ROR1, CD177, OSM, MAP2K2, PSME3, POMC, DYNLRB1, CCL11, PES1, TNNT2, NTN4, LILRB1, CTSH, OLFM4, XPNPEP1, GNS, BMP7, STAT3, CAMK2B, COL18A1, DKK1, RTN4R, SST, GDF15, IL27RA, STK17B, CADM3, CFB, BCL2, HAMP, PGF, PSMA2, TGFBI, CLIC1, PDCD1LG2, EFNA5, LAYN, LGALS7, HK1, CPB2, HSD17B10, IL22RA1, PTH, HAAO, GFAP, ACVR1B, SBDS, FABP3, SCARF1, LSAMP, ARSB, KDR, TIMP3, ARID3A, PIK3CG, CMA1, PRDX6, ERBB2, LEPR, AGRP, IFNGR1, SERPINA10, GPC6, FSTL1, TNF, ADGRG5, FGF16, TXNDC12, CAMK1, CD274, NTF4, DDX19B, TAGLN2, BST1, ERP29, IL17RD, CDNF, BDNF, SNAP25, F7, ABL1, PGM1, FAP, UFC1, KIR3DL2, MASP1, TFF3, ADAMTS1, POR, NME1, TNFAIP6, SCARF2, PA2G4, PRDX5, NOG, LYZ, KEAP1, UNC5C, MPL, SOD1, LMNB1, PDPK1, IGF1R, CCL18, MYBPC1, TNFRSF13B, PTK2, TGFB2, TNFSF12, CDH1, ESAM, CLEC4M, BMP10, GSN, LY9, S100A4, SELE, GDF11, MMP7, ACVRL1, ALB, LRP1, ANXA1, ETHE1, GDF9, SERPINE1, IFNA2, JAM2, CNTN4, ANGPT4, LCORL, CCL24, CDH15, NEGR1, METAP2, MFRP, MICA, CX3CL1, GPNMB, AURKB, CD244, KLRK1, SNCA, SMAD3, NANOG, PLA2G2E, MFGE8, EPHB6, TNFSF14, CRELD1, AIP, LRP1B, PTEN, ANG, HCK, FST, UBE2L3, CTSV, ENTPD3, IFNL2, F11, HNRNPA2B1, KIR2DL4, FGF9, MRC2, SAA1, IL1RN, NTN1, LY86, CD226, MYC, PPBP, HMGB1, EPHB4, IL18RAP, FASLG, PRKACA, AREG, HIF1A, BMPER, ENO2, CSF3, ENO1, MST1, CALR, GAS1, HMOX2, JAML, IL12RB2, PAFAH1B2, PDE11A, ATP5PO, CTSD, CCL3L1, SEMA6A, MAPKAPK2, MMP17, PPP3R1, CHRDL1, LUM, AGR2, SERPING1, IGF2R, OCIAD1, PCSK9, DSC2, SFN

Column: 41467_2022_35357_MOESM19_ESM.xlsx-Sheet1-Unnamed_1
Caption: displayed in the heatmap (8a) and correlation matrix (8b) is available in Supplementary Data **16**  Supplementary Data 16
Genes (123): CD163, LMAN2, CST7, UNC5D, GSTP1, IRF1, KDR, ATP5F1B, UBE2N, TNFSF8, SOD1, TNC, OCIAD1, LRIG3, TNFRSF1B, AGRP, ESAM, PSMA2, MED1, HSP90AB1, NCK1, CDC37, P4HB, SCARF1, GRB2, IFNG, IDE, PCSK9, CRLF2, PPY, VEGFA, BMPR1A, CXCL1, MRC1, DCTPP1, APOM, GRN, C3, SERPIND1, SFN, CA2, ACY1, EPHB4, TNFRSF1A, TNFRSF19, FSTL3, DBNL, GPC3, CD93, ETHE1, RSPO3, PA2G4, MAP2K2, PROC, BGN, PRKCD, CASP2, NPPB, S100A12, TYK2, FLT4, TYRO3, STAT1, IFNL2, FCN3, F10, MIF, PAFAH1B2, GPT, CA13, IL36A, ARSB, PSMA6, CA3, SERPINA3, MAPT, CDH5, MAPKAPK3, KLK11, CHST15, EPHB2, F3, PDE9A, TLR2, RGMA, CTSV, CDNF, SST, CASP10, NOG, CAST, PRKAG1, HJV, BCL6, COLEC12, BSG, LTBR, SMOC1, PAK6, PDGFRA, NRCAM, A2M, NCR2, MB, SERPINE2, MATK, GSN, MAPK11, TPI1, CRTAM, DCTN2, NEGR1, SLC25A18, ACE2, LILRB2, EPHB6, EFNB1, DPT, GHR, PRTN3, CFI, STC1, AIF1

Column: 41467_2022_35357_MOESM21_ESM.xlsx-Figure_2a-gene
Genes (69): NOTCH1, FCGR3B, PGF, MAPK3, NOG, SLPI, NRXN1, RTN4R, CFC1, BGN, FSTL3, VEGFA, KIT, TPT1, TFPI, SOST, RET, LUM, BMP7, ROBO2, DBNL, PTN, CHRDL1, CD59, LTBP4, GFRA1, REG4, DKK1, DKK4, DCTPP1, RGMB, PRSS2, LILRB2, TAGLN2, PTPN11, CDON, SPINT2, BOC, CNTFR, CCL18, EDA2R, UNC5D, BCAN, JAM2, YWHAQ, IGF1, HJV, NTN1, IL10RA, GSTP1, LSAMP, SERPINE1, CD163, ANGPT1, NPPB, DCN, BID, SOD3, MED1, EFEMP1, FAS, CA3, SELP, IL27RA, PAFAH1B2, MRC1, EGFR, GDF15, NOTCH3

Column: 41467_2022_35357_MOESM21_ESM.xlsx-Figure_3a-gene
Genes (32): TGFBI, PI3, CST6, ACY1, ANG, CDH5, MIA, IGFBP1, KLK3, MAP2K4, SLPI, PRL, IL1R2, APCS, CCL18, MB, LEP, PAPPA, CCL21, GSN, RBP4, HAMP, CCL16, LUM, SELE, CFP, KLK11, SERPINA4, ALB, DCN, REN, SERPINA10
